Paper: PMC11271197
Source: Rummagene, which extracts columns of genes from supplementary tables. Genes are given as human symbols even where the study used another organism, and not in the table's order.

Column: 12883_2024_Article_3759.nxml-Table_1-Gene
Genes (10): GNAL, PRSS3, RGMB, LRRK2, EPHB6, CYP2D6, FLG, KPNB1, OR2L13, PKD1L3
